Paper: PMC12729693
Source: Rummagene, which extracts columns of genes from supplementary tables. Genes are given as human symbols even where the study used another organism, and not in the table's order.

Column: 12967_2025_Article_7237.nxml-Table_7-Gene_ID
Genes (6): NEU1 USP6 CARD8 MROH6 RSL1D1 HOXD4
